Source: Rummagene, which extracts columns of genes from supplementary tables. Genes are given as human symbols even where the study used another organism, and not in the table's order.

Genes (9): CD27 CD28 CD4 CD44 CD8A IL2RB ITGAE SELL TNFSF8
Column: v1.xml-Table_2-Marker

Paper: PMC8801208
